Paper: PMC9732137 (part 1 of 14)
Source: Rummagene, which extracts columns of genes from supplementary tables. Genes are given as human symbols even where the study used another organism, and not in the table's order.

Column: mmc2.xlsx-BLCA-gene
Caption: Supplementary data 2
Genes (1532): KCNMA1, CNGA3, SLC5A5, CST6, PPP4R4, CCDC169-SOHLH2, DUSP2, FILIP1, FBXO32, SNED1, IRAG1, NCAM1, PRKG1, MICU3, MKX, CHRM2, JCAD, SLIT3, RDM1, CXCL11, TCHH, PCOLCE2, GABRP, SH3BGR, GINS1, ADCYAP1R1, SUPT20HL1, VEGFD, CPA6, ROR1, SMAD9, KY, GSE1, CENPI, E2F1, STUM, NKAPL, DIO1, PNPLA1, PRLHR, PPP1R14C, NPW, PLPP3, IGSF9, TRIP13, BMP5, STIL, C1QTNF7, CXCL9, KNL1, APOC2, UHRF1, ATP2B4, PDE2A, ITGA10, TMEM132C, ACTN2, GABRQ, NTN1, RNF112, ASPM, FAT4, PLIN1, TAGLN, ACACB, HEPACAM, MAD2L1, ZNF695, AUNIP, PTCH1, SSTR1, KIF18B, CHAC1, SGCG, GNLY, KRT5, FOLR1, CGREF1, BAG2, GTSE1, GLRA3, CCNA1, SAMD4A, CXCR2, OLFM1, FAM149A, IGFL1, RERGL, A2M, ECRG4, VIPR2, TRPC3, ETV4, SOX5, COMP, RAD51AP1, H3C4, RUMY1, SALL1, SFRP1, TMEM229A, PTGFR, HOXC4, RAMP1, HDC, CCL20, ABCA12, TPPP, SGCD, LY6K, TRIM17, ITLN1, RHOB, GPER1, PLEKHH2, PCDHA11, KRT7, GPR15, ASB2, WNT3, AADAC, TH, STXBP5L, TMEM139, CENPK, GPX3, LRCH2, PAX8, TDRD10, H4C8, GPBAR1, FGF2, VXN, DPP6, CENPE, CDCA5, ALKAL2, CCNA2, NEURL1, FXYD4, GALNT15, H4C14, BUB1B, ADRB3, PCDH18, SCN2B, DPYSL3, FYCO1, GABRG1, CDKL1, CRYM, SLC9A9, FAM107A, LIMS2, CNNM1, CENPA, GNAO1, CDT1, DUSP1, GYS2, ENAM, POPDC1, TMEM132A, LRRK2, ABCC9, PTGES3L-AARSD1, GLDC, ENDOU, KIF2C, SCRG1, PPM1L, CHIT1, TPO, CKB, OTX1, JAKMIP3, ITGB1BP2, RUMY2, DEPDC1B, MAMDC2, MAST1, CRLF2, CLIC3, ANGPTL7, CFL2, RUSC2, SLC7A3, BMX, STMN1, CYP27B1, ITPR1, GPIHBP1, SOBP, RFLNA, BIN1, SST, FILIP1L, IGSF9B, FAM135B, PDZK1, PSD2, HOXC9, F10, PYCR1, SERTM2, ANGPTL5, SLMAP, UBD, ASPHD1, PTHLH, MCAM, NT5DC3, MEIS1, SLC25A23, SPINK7, KCNG1, ITGA1, DDR2, KIF18A, TBX1, CELSR3, ATP6V1B1, CBLN1, SIGLEC5, OXTR, PDZK1IP1, PAQR4, RASGRP2, AKAP12, MYL9, NRG2, SLC18A2, KLC3, CGNL1, MAP1A, ADAMTS5, PNMA5, CEACAM5, HDAC4, PRRT2, SIX1, SCN4B, IGF2, LSM11, CORO6, NCALD, KCNK13, ITM2A, PRSS21, CACNA2D1, CDH15, TSACC, LONRF2, SYT4, NECAB1, FOS, GALNT6, CLIP3, IL2, CCK, PAMR1, GRIK1, ADAMTS8, C3orf70, HSPA12A, LYVE1, SYNE4, VSTM4, PKHD1L1, TBX20, GOLGA8Q, KRTDAP, TSLP, PCSK2, RGN, KLHL13, KLF14, RBMS3, NR4A2, H1-7, LY6G6C, IL33R, MASP2, CDC6, APOLD1, KCNK3, RHEBL1, HSPB8, KRT20, H3C8, ADARB1, IL12RB2, FGF11, CADM3, MMP13, DTNA, STK31, MYADM, PDE10A, ITPKB, NPR1, MXRA7, PLAC9, LDB3, CACNA1H, HMGCLL1, ABCC8, ZEB2, C1QTNF9, HSPA2, DLX2, DCHS1, MYOM3, CACNG4, SHISA2, CSRNP1, CKAP2L, MYB, DHRS7C, MYH2, SPARCL1, HOXB8, GSN, NMUR1, MYT1, E2F7, SLC8A1, ORC6, HMGA2, GNAL, CCNB1, PDGFRA, MYOC, ST8SIA1, CCR3, C1QTNF6, HLF, SHH, MYRIP, PRAME, HOXC13, KIF23, RSPO2, PMP2, NRCAM, SYNE1, MAPT, HAS1, GPRIN1, PLPP7, AGTR1, EVA1A, MAPK8IP2, KIF14, FERMT2, GREM2, EREG, SPRR1B, MKI67, GLP2R, PPP1R1A, GATA6, SULT1E1, PTH1R, SPRR1A, SLC34A2, PPP1R14A, CTNNA3, GTF2A1L, CDC20, DDN, TP73, ABCD2, SMTN, SPRR2D, CXCL10, KANK4, BOC, LDHAL6A, CILP, RAD54L, PRSS2, CLSPN, CYP1A1, TNFRSF13B, BUB1, CELF2, ULBP2, MUSTN1, IQGAP3, GPR78, MYBL2, TGFBR3, MRGPRE, PI3, SPATA4, TNNT1, GHR, CDCA3, IGDCC3, CTSV, MAPK15, PLIN4, TMEM100, IHO1, EBF2, SLC6A2, FZD2, OR1L8, CDK1, PARD3B, GOLGA8M, NRXN2, GRIN1, HSD17B6, OR5K2, BIRC5, HSPB7, SYPL2, FAM180B, MUC21, TMSB15A, DNAAF3, C10orf67, HOXC8, SGCA, RIC3, FHL5, NKAIN1, MYEOV, DTL, C8orf88, CDKN2A, KLHL40, TNS1, CNTN4, TMEM252, TUB, COXFA4L3, TDO2, ANTXR2, DES, KLHDC7B, GTSF1, P2RY14, CTSG, NPAS4, RIBC2, KRT6B, ADARB2, EPHA5, FHL1, NAT8, INMT, TPX2, EPHA7, FBXL22, CCNE1, BARX2, CFAP20DC, SLAMF9, ASTL, KCNK2, GABBR2, MT1A, MASP1, PTX3, FNBP1, SORBS2, PODXL2, SPON1, PTGES3L, KCNA2, CYP4F8, STARD13, LBP, KRT6A, CALD1, PRCD, PLA2G5, LMOD3, TMEM35A, PLXNA4, TOP2A, OLFML1, TNNT2, TBX5, CYP11A1, CCN2, IGSF10, DYNC1I1, NHSL2, RTL5, AURKA, PRDM6, RGS9, PDE5A, CCDC69, CPA1, SVEP1, ADGRE1, GOLGA8N, MSLN, CFD, CPB1, FXYD1, RNASE4, NDNF, NAV3, TEAD1, CAMK2N2, LTBP4, XKR4, GATA5, HEPHL1, GRIN2D, TMEM196, FPGT-TNNI3K, CCNB2, NEFL, PRIMA1, RNASE7, FBXL7, GJB6, GGH, STRIP2, SCN3B, THBS1, EME1, GPR19, GPR26, NEURL3, RAB44, MTFR2, PER1, SORCS3, PKMYT1, PYGM, IL13, VIT, COLEC12, SORBS1, EML1, NLRP2B, UBE2T, SPMAP2L, POLQ, SH2D5, CRISPLD2, HNF4A, PLAU, EN2, GPM6A, RASL12, DCLK1, ATF3, ITIH5, LMX1A, PLCL1, PSORS1C2, TMC2, RGS2, SIM2, CSRP1, ALB, GPC2, KRT81, CACNA1C, APBB1, SLC10A4, CIMAP1C, KLHL33, TEDC2, RUMY3, PDZRN4, MYO18B, FREM3, MCM2, AOC3, EMP1, H2BC12, AKAP6, NFASC, MAGI2, EPS8L3, RSAD2, ZIC2, SLC25A27, CYP17A1, AQP2, NTRK3, NLRP2, ZCCHC24, PGM5, HAND2, TRPA1, CBX2, GPR146, UNC13C, MMP1, ITGA7, COL19A1, TREM2, SDR9C7, TNS2, NR2F1, MYL10, SGO1, S100A7, ADAMTS4, IL6, ASB5, RCAN2, TRARG1, PCP4, RGS20, MYH11, CMTM5, H2BC26, HAAO, ZMAT4, CDC25A, PLSCR4, CNTNAP2, MRGPRF, RCVRN, AIM2, KCNE4, KLHL38, NACC2, AOX1, BMERB1, MITF, NMRK2, CAMK2A, KRT78, GJC1, PTPRQ, SLITRK2, RASL11A, GRIK3, PAFAH1B3, TAGLN3, GH1, DAAM2, FABP6, MYLK, BARX1, FAXDC2, VEPH1, RAI2, PRDM8, FAXC, RSPO1, CTSE, ANKRD53, H2AC11, E2F2, SERTM1, RORB, SETBP1, TMPRSS11E, MPL, TMT1B, C14orf180, ASPA, ACP7, NLGN1, TRIM63, SMOC2, SHISAL1, RELN, ITGA5, MMP10, KANK2, TNXB, CCL16, SULT4A1, ANTXRL, FOXH1, ANXA6, PRELP, ACSM5, SVIL, ACOX2, TP53INP2, GEM, FAM133A, FAM163B, DCT, DUSP9, KCNS1, P2RX1, SRL, ARHGEF37, CNRIP1, PDE1A, MAP3K20, H1-2, TK1, SMPX, OIP5, GCSAML, FKBP5, TSPAN18, ACTN3, DPT, DEFB124, TESMIN, HKDC1, TPSAB1, WWTR1, LMO3, RHBG, SMPDL3B, DGKG, SBK1, MESP1, H2AC19, B3GAT2, TIPE3, ELANE, ISL2, LRRC2, ZNF365, CLEC3A, PLN, AMBP, METTL24, KCNQ4, PCDH9, TSPYL2, SALL4, PID1, MEX3A, CHRM3, SYNM, RSPO3, TGM1, FGFR1, RRM2, ACKR1, HAND1, CKS2, B4GALNT4, SKA1, ENTPD8, MYOT, MYBPC1, SLC8A2, SLC39A4, HASPIN, CNFN, MUSK, NR3C2, PALLD, SLC8A3, RBFOX3, PNPLA3, FGL2, RAB9B, MGARP, ARHGEF38, ABCA9, FOXD3, CRYAB, RASSF3, KIF12, MEIS2, PRKN, MMP9, RBPMS, ANGPTL1, INHBA, NEK2, SLITRK3, GNG7, CEP85L, CXorf49B, APLN, DEPDC1, EBF1, SFRP5, ERVH48-1, KREMEN2, SELE, BRCA2, CASP5, PRPH, FAM171A2, DCAF12L2, RGS7BP, ITGB3, CACNB2, SMCO2, ZWINT, JAM2, RYR2, CRHBP, CHRDL1, TMEM145, HOXB9, CDX2, DMPK, A2ML1, HOXC6, STAB2, RIPPLY3, PCDHA1, CATSPER1, CLDN9, CNIH2, CDON, KCNAB1, CDH19, ADGRA2, BRIP1, ELOVL3, ADH1B, ARHGAP11A, GAL, GPRASP1, OGN, ASXL3, MYOZ2, AOC1, AFF3, NUDT10, EPHB1, NUF2, RTN4R, ATP1A3, SMIM24, ELAVL2, CYP46A1, TLL2, MUC2, GADD45B, FBN2, SLC24A3, CDO1, ADRA1D, ZNF114, SPP1, NAGS, MTTP, H2AC18, MMP11, ADAMTSL3, FGF13, RGS22, MSI1, KIF20A, MAP1LC3C, UCN2, HMMR, ZEB1, CLEC2L, STXBP6, ADAM33, S100A8, B3GALT2, NEXN, CLEC5A, CIDEC, KLF9, PTGS2, RAPSN, SERPINA1, H2BC12L, AKT3, KCNJ3, HMGB3, SFTPB, NEIL3, DLX6, HOXC11, CDK15, DCAF12L1, COX7A1, TAFA2, GREB1L, TTR, CPA3, BNC1, VSX1, PELI2, BDKRB1, PRKAR2B, MROH7, SMKR1, TMPRSS3, ZNF536, CDH3, CSGALNACT1, SHE, PODN, GINS2, COL10A1, SCUBE1, FAM180A, CNN1, KIAA0408, ZNF154, DIAPH3, KLF4, NBEA, TREM1, PITX2, HRK, PDE4D, CCL2, LGI1, PTGS1, SLC26A5, SCARA5, RXRG, ZFP36, PTGIS, KCNA5, LGALS7B, ZNF492, NXPH4, ADM2, STAC, CNTN1, CDCA2, PDLIM3, PLCD4, FCRLB, SERPINB13, OTC, COL21A1, TMEM220, CPA4, EEF1A2, LRRTM1, FOXL2, CCDC150, PGA5, CNGB1, PCSK1N, COL4A4, TPSB2, ESM1, STEAP1B, TAC3, DNAJB5, MTURN, COL25A1, NCAPH, ZNF540, ORC1, DCHS2, PTPRN, GOLGA8T, COL7A1, TCEAL2, ATP1A2, CCN1, CD300LG, PFKFB4, JPH2, TCN1, KLRG2, HPD, PRSS8, ZFHX4, ITGA9, SPATA17, PCARE, APOC1, FGF9, CCL18, LRFN5, DACT3, KIF1A, TUBB8, HAPLN1, TM4SF4, H3C10, ZNF488, TACR1, MEOX1, LMNB1, FBLN2, RAC3, GAS7, ANLN, RAB23, CA9, FAIM2, VAX2, CCDC80, CYP21A2, CDCA7, NCKAP1L, SBSN, SAA2, IGF2BP2, PPAN-P2RY11, SLC30A4-AS1, H2AC8, TSHZ3, PRAP1, PRICKLE2, GALR1, PRR19, CDCA8, MYZAP, MFAP2, PDZRN3, MYO3A, LRRIQ4, ENKUR, SUCNR1, SLC15A1, HPSE2, TLN1, ARHGAP8, INSYN1, CBX7, ESPL1, DLG2, AKR1B15, AQP1, AARD, TCEAL7, MESP2, NXPH3, PLP1, DCN, TMEM52, ATP1B2, SLIT2, SPC25, MAP1B, TMEM270, ADCY5, H2BC5, HFM1, HMCN2, GOLGA8R, EPHA3, MAP7D2, ACTA2, TPM1, ZNF730, TACR2, SCN11A, DOK6, H2BC11, DKK2, ALOX12B, GNG4, OR2I1, RNF150, GPR158, CPNE6, RUMY4, RGS5, KIF26B, PDIA2, TPSD1, SORCS1, ITIH2, GRIA1, COL11A1, PTGER3, FSD1, TMEM191B, EXO1, TENT5B, FXYD6, PLAAT2, DISP3, GABRD, CCDC178, NUP210L, MYOCD, SHISA3, CAP2, CCDC110, VIL1, CEP55, HPDL, KCNN2, PLK4, RECQL4, NCAPG, STARD9, CHD5, CLDN5, PHKG1, XRCC2, EPM2A, NR4A3, KCNIP3, CCDC136, SEL1L2, CDC25C, DGKB, ERCC6L, PGR, SLCO4C1, SCN7A, C7, TPSG1, SLC26A3, GFRA1, LRRN4CL, SYT14, SKA3, CNGB3, HIF3A, ZNF483, FBXO43, FOSB, GATA1, MYH3, H4C9, MFAP4, CCL14, FGF10, NCS1, HES2, CEACAM7, ZBED2, ADCYAP1, CASQ2, SYT12, SHD, AMH, CA2, SEC14L4, TMEM74B, SHISA6, GALNT17, FANCA, ANO5, TTK, STON1, KRT16, NR4A1, SPEG, FBLN5, LRFN2, XPNPEP2, TMEM108, LAMC3, FCN2, CDX1, NOVA1, AASS, PDZD4, MAGEE2, GNAZ, KLHL30, DIXDC1, SRPX, ST8SIA2, HSF2BP, RLN2, LAMC2, TFR2, POPDC2, RECK, KIF15, ERVMER34-1, RYR3, RCAN1, C11orf96, SLC47A2, KCNMB1, DNMT3B, LBX2, CSF3, ITGA8, ZDHHC11B, ARHGEF26, ATP6V0A4, OTOF, FAM111B, BPIFB1, SMC1B, FLNC, PLPPR4, FLNA, HAPLN2, SLC13A5, NKX6-2, COL24A1, AURKB, DLGAP5, WDR17, SCEL, HBEGF, RBPMS2, KLF17, PCDH11Y, PIMREG, ENTREP1, PREX2, KLHL35, HSPB6, DMGDH, LRRC3B, MEDAG, VSTM2L, HHIP, LYPD1, CENPM, ECE2, ENPP6, SCUBE3, RNFT2, NDC80, SPAG5, EYA1, RBM24, LPP, ABCB5, FOXA3, TPM2, MAOB, KCNQ5, MAPK4, MELTF, KIF4A, COL4A6, VSTM2A, CADM2, ANK2, DDIAS, GJB7, CPXM2, KLK10, IFI27, HSPB2, KRT14, ACTA1, WFDC10B, GFRA2, LCN6, PKDCC, MUC3A, LAMA2, FAM124A, MKRN3, KIF11, EGR1, LAMP5, ANGPTL8, GALR2, CYBRD1, NUSAP1, MMRN1, DRAXIN, CENPF, NEXMIF, WNT2, CXCL5, KLF15, MYCN, ACTC1, TMOD4, DSCAML1, PLK1, ACKR2, GRM7, GPR135, MPZ, CLIC4, H4C11, KLHL41, ARHGAP6, NRXN1, HOXB6, BHMT2, FOXM1, CSDC2, MEOX2, SAPCD2, JSRP1, UPK2, SRD5A2, RASGRF1, MPDZ, REEP1, PGA3, MYOM1, PRKAA2, NLRP6, ABCA8, WFDC1, OLR1, CH25H, SEMA3A, SLC45A2, CMA1, LGR5, GYPC, ABRA, ZBTB16, GJA3, FOXF1, PKIG, EGR3, PTH2R, TM4SF19, ZNF728, KLK13, PLEKHG4B, ASF1B, TMEM52B, CFAP251, PRUNE2, KCNB1, SOX10, KIF19, PABPC5, IL22RA1, IFI6, ECEL1, MS4A2, PPP1R12B, MMP27, CSTA, TMEM8B, DPF1, ABI3BP, ARHGAP20, VIP, TBX4, PDE1C, PRKCB, CACNB4, FOXJ1, GDF10, SOD3, MEST, VGF, KCNS2, PHYHIP, ESR1, TTLL7, ANKRD29, GOLGA8K, RNF180, TWIST2, GOLGA8H, IL1RAPL1, HOXC10, ADGRB3, PRR11, PPP1R14D, H3C14, MELK, LGI4, DSG3, RERG, MYL3, KCNH2, LRRC15, CPED1, CALHM3, H3C15, PEG3, KIFC1, PKD1, CABP7, PLCB4, ARHGEF25, SLC2A4, JAZF1, ONECUT2, SPRR2A, PM20D1, PRR36, PROK1, DNAJB13, RNF182, WIF1, HJURP, SLC12A8, ADGRG4, ABCA4, ULBP1, LIPG, ALDH1B1, BLM, KCNA1, INA, MUC16, TACC3, ADGRD1, SEMA3E, CPEB1, C6, MSRB3, NFIX, TROAP, SYNPO2, TCEAL6, DSG1, RUNX1T1, CASP12, FNDC1, SYNC, FAT3, IDO1, LIFR, RAD51, TRPC4, C16orf89, MORN5, GSTM5, JAM3, MYOM2, PI16, RANBP3L, KLF2, SLC28A2, ADAMTS1, NEGR1, BLACAT1, TULP2, FOXD1, KLHL10, GRAMD2A, CAVIN2, PSD, PCLAF, SNTG2, LMOD1, OSTN, MAB21L2, BCHE, EYA4, SBSPON, FGF7, GPR17, TMEM191C, ADHFE1, HTR1B, PDK4, PBK, GRIK5, LCN10, PNPLA7, MCM10, PGA4, LHCGR, LMX1B, SLC30A2, TSPAN2, SERPINB11, NICOL1, TMOD1, KISS1, NPR2, CCNP, TMEM63C, TNFRSF11B, CCN5, ENPP3, IGF2BP3, ISG15, SOX17, THSD4, LRRC7, BNC2, ADRA2A, UNC5C, PRAC1, KCTD8, GOLGA8O, SAXO5, UGT1A10, ACTG2, FOXP2, LRRC4B, KIAA1210, OMD, KCND3, PPP1R12A, MATN2, PPDPFL, CLDN3, MFAP5, SPC24, B3GNT4, APOBEC3B, EPHA6, CDC45, STON1-GTF2A1L, ADCY2, CLEC3B, NKAIN4, PCSK9, GALNT14, COL14A1, CCNE2, TMTC1, SLC25A25, H2AC25, C2CD4B, UBE2C, CKMT2, RPE65, PRRG3, ATG9B, DMD, ZFPM2, RSPO4, NTF3, NTNG1, VSIG1, WNT7A, CALB1, SLC28A3, HROB, TENM2, TGFB1I1, RD3, GBP5, PLPP4, ZNF835, NIBAN1, TCF21, CXorf49, RHAG

Column: mmc2.xlsx-BRCA-gene
Caption: Supplementary data 2
Genes (2241): CDC20, CTSE, SERPINB7, ARX, TCL1A, ETV7, ANKRD30B, BUB1B, UGT2B10, CLTCL1, HTR2A, RUMY2, DIAPH3, SLC7A5, LRRC38, HHIPL2, IL20, DCN, GNGT1, CAVIN2, CWH43, EMX1, RHBG, LGALS12, AKAP5, NELL2, ANKDD1A, CGB7, CCN4, CLEC4M, CKMT2, UTY, GBX2, CALML5, GNG11, ANKRD29, YPEL4, SYNDIG1, H2BC5, ZMYND10, NMNAT2, SEC31B, FADS3, GUCA2A, HSD17B6, RDM1, DEPDC1, ACACB, IFI6, KCNG3, LIPF, TENM1, NDC80, KDM5D, NPY2R, CFAP20DC, LMOD2, KLF17, OR52N4, PAK6, FAM184B, USP9Y, ONECUT2, CENPK, KLHL29, EPHA8, CENPU, TFF3, KLHL31, RNPC3, MUC19, CXCL17, H2AC17, PIK3C2G, AIM2, KRT25, IL18R1, CCDC167, CCDC116, PRELP, LGALS9B, ZFP36, MT1X, MME, ZPLD1, ZMAT4, NTF4, DNAJC5G, AVP, CRB3, CBLN1, MXRA5, IL36RN, GOLGA8F, PPP2R2C, FEN1, ADM, SPAG5, ZNF695, SLITRK2, LCN10, PDE4C, KCNA5, SCT, LENG8, MTFR2, ITIH1, DDR2, CD19, GIMAP5, KRT2, XIRP2, GABRG1, ERICH4, F12, MCM2, CLEC6A, ECRG4, CNTN5, MAGEC2, ELANE, ATP1A2, CENPA, ACE2, NUPR2, ASPA, DQX1, HS3ST5, NCAM2, KRTAP4-1, C1orf94, CD248, CELA3B, ECT2, TECRL, TNNT3, RNF223, C10orf62, PRCD, HOXB13, ALS2CL, H4C8, KIT, MRGPRF, NALF2, SPTSSB, SH3BGRL2, H2AC7, LDB3, SLC25A18, MYH6, CELSR1, GOLGA8Q, FAM110D, ABCB5, ADGRD1, UPK2, REG1A, C1QTNF1, SMYD1, LRRTM1, MPZ, RAMP1, CCDC185, TEX26, NTNG1, SBK3, PLCXD3, CYP3A7-CYP3A51P, GPIHBP1, BMP10, CLEC1A, KLRG2, DPYS, AMTN, RNF186, CCDC3, AMY2B, PACSIN1, CCL21, KCNA4, GPBAR1, HASPIN, SALL3, CFD, PRPH, SYT13, OR2L3, AKR1C3, IL6, FHL5, TSPAN7, CCNB1, CYP11B1, DISP3, ACOD1, MYH2, FER1L5, KRT37, ACSM2B, SHCBP1, TNNT1, LMX1A, LRRC70, DRAXIN, TSPAN1, FCGR1A, GABBR2, GJB2, KCNJ6, CARTPT, KRT34, CDH7, PLEKHH2, ACSL6, TPX2, MMP9, H3C3, TLX3, BICDL1, MAGEA12, AARD, SAA2-SAA4, TTN, LPL, RIPOR3, CYP19A1, PDX1, CLEC3B, VSTM2A, CSMD3, PHYHIP, MS4A1, NRG2, IL11RA, AGR3, ASPM, KIF18A, ACKR1, CCNP, MUC1, CDO1, DIO1, HMX3, H2BC13, POLQ, JMJD7-PLA2G4B, POC1A, TXNIP, C4orf50, ZBED2, KRTAP3-1, MYH7, ICOS, MMP27, FAM234B, XAGE1A, H3C15, FGF7, ORC6, DLL3, RHOXF1, KIF14, EPN3, SYT5, OR4D6, ABCB11, TMTC1, DMRT2, XKR7, CFB, FGFBP2, RGS8, ODF1, HBG2, BPIFB2, KIRREL2, MT1M, ACTC1, ACR, ARHGAP20, RAB26, ISL2, WNT7B, TOP2A, PPEF1, SLC30A8, PLAC1, FGF2, TYMS, HMGB4, PDK4, LYZ, CLXN, INHBA, MS4A15, DCDC1, VGLL3, SPIB, CYP2B6, MAGEA10, NYAP1, R3HDML, CHST1, GATA4, HMGB3, SERPINF2, TNFRSF9, CYP3A4, CHAD, GABRQ, SLC7A13, DNAAF8, EZH2, DLX5, PODXL2, USP44, ANGPTL7, FFAR3, CPM, GABARAPL1, DUSP1, WDR72, PGA5, TIFAB, CAPN13, SYNE3, SLC35G2, ALPP, DLX1, SLC4A1, PALM2AKAP2, CENPM, PRG4, S100A14, ANGPT1, OR5K2, CELA2A, SHANK3, CDKN3, GABRD, USP6, COL1A1, PGLYRP3, SIM2, CDKN2A, HTR1D, NKX3-2, GKN1, FERD3L, CCDC60, DNAJC5B, DLX2, CCKBR, NXF2B, OASL, RAD51AP1, CELA2B, ABHD12B, FRMD1, VSIG1, H3C14, MRGPRX2, TSHB, SVEP1, NBPF4, MSMB, CA3, SUSD4, RPE65, CYP2A6, TLDC2, GPC3, STMN1, BNIP5, IL4I1, CYP2A13, CBY2, IGFALS, IDO1, PCLAF, CD36, CPA2, WDR38, ACADL, AKR1C1, NDP, S100G, ACVR1C, H2BC17, CR2, SEZ6L2, CELA3A, UNC5B, DEPP1, DEFA1, TPD52, LRRC4B, OR5P3, HBG1, ZWINT, SLC26A9, OVOL1, PDE1B, SBSN, PYGM, NPHS1, ENKUR, TNP1, H2AC16, ZACN, IQANK1, NMRK2, TLX2, CBX2, ELOVL2, PRR19, ACP7, GPR19, CAPN3, INSYN2B, S100A12, TSHZ2, CD209, TLCD3B, KLHL38, ADH1C, SOX7, FAM13C, DPP6, FXYD1, ADRA1A, EPYC, CLPSL2, MEDAG, PFKFB3, SCN4A, KLK3, PTGFR, SLC25A27, SLC5A8, GINS1, PLPP3, BPIFA1, LRRC46, CNTNAP2, CRHBP, OIP5, CFL2, LRRC3B, ABCA5, CHRNA1, AOC1, CCNE1, DES, PLN, PLSCR4, HES6, ACCS, DLX3, TRARG1, BCL6, BMPER, IL12B, C11orf87, PRRG3, CCM2L, CYP1A2, GOLGA8R, PARD6B, CLDN18, NPR1, PLIN4, SVOP, SLC19A3, CALB2, ABRA, OGN, ASCL4, FAM111B, ASB5, DAAM2, CFAP126, SPANXA1, GRM4, PALMD, CFAP77, EME1, H2BC9, DEFB132, KCNJ16, OIT3, CIP2A, BRS3, HOXA4, H1-5, RAX, URAD, RBP4, CSH2, PPEF2, MT1A, CNTNAP3B, TAL1, GNG13, CRYBG2, DYDC2, SLC1A1, PADI3, NEK2, TMEM145, TBL1Y, SRL, MAD2L1, ORM2, STX11, ADAMTS18, TSPYL2, CTXN2, OTOP3, OTP, PRSS41, SOX18, EGFL7, SPDYC, BMP3, PRSS8, DCAF8L2, CDC45, ANGPT4, TIGIT, PKMYT1, IVL, DPYSL5, KIF23, SPATA31F3, NPIPA2, CLEC4G, SRPX, TSLP, COL6A5, WDR62, DDX3Y, CCL16, CASP14, GJB3, RECQL4, PRR30, LYPD8, MMD, MYBPC3, TNS2, LDB2, ARHGAP11A, MTURN, PNLIP, ADAD2, KRT86, APOC3, GZMK, CCNA2, OXTR, DYDC1, SPMIP5, GALNT15, CYP3A7, TPTE, HOXA5, JAKMIP1, TTK, MOCS1, ADCY4, ADGRD2, SLC2A4, S100A7A, KCNJ18, OXT, LHX1, KCNQ5, SLC29A4, CFAP107, POSTN, AMT, FOXD4L3, AKAP4, ADGRB3, MEIKIN, LCN1, SERPIND1, ARHGEF15, RUNX1T1, C1QTNF9, SEL1L2, CEP55, PI16, KPNA2, COX6C, CCR4, ASB10, REG1B, PCDH9, DACT2, FBN2, STARD10, FAM162B, C10orf67, SLC18A1, IGFBP1, CEACAM5, ADGRF5, UBE2C, SUSD3, GPR158, GOLGA8H, VIT, AKAP12, KIF11, LIFR, TDO2, MEIS1, RASGRP2, SCARA5, TOX3, ACSBG2, APOF, SYNGR3, FNDC4, BAMBI, GPAM, CDCA3, MAGEA2B, OBP2B, SALL4, DNAH3, PRDM8, LCN6, GPX3, ST6GALNAC3, HPSE2, PLA2G4D, SLC7A3, SULF1, RAB25, KRT3, PLCZ1, PF4, RBM44, BHMT, ESPL1, GDPD2, IGFL2, HSPB6, ADRA2B, TCL1B, MAEL, TBR1, H2AC25, MRPS30, SLC25A34, PRDM13, SLC7A6, INSM1, SLC15A5, NUF2, GPR143, ACTL7A, MYZAP, SLC5A5, CENPF, EPGN, HOXB1, PAH, CELF6, MS4A4E, COL2A1, NRN1, KLHDC7B, CAMK2N2, MAGEA9B, OTOR, MYOM2, ACTA1, H3C12, ALPK3, CFAP65, GOLGA8B, DEFA4, ZNF280A, CHRNA6, CTRB1, EIF1AY, OLFM3, POTEC, MASP1, TMEM92, SAMD4A, REG3G, PSCA, ADH1B, NEFH, CEBPA, CPB1, MGARP, E2F2, KRT75, FADS6, CES1, FCRL3, LGALS4, CT83, TRIM42, OLR1, VEGFD, SLC15A1, UGT3A2, LRRC2, SERTM2, CEACAM6, GDF10, C6orf118, MASP2, F7, PROK1, PRSS33, SLC17A7, DTL, MEPE, P2RX6, TAMALIN, ZIC5, BGN, CTXN1, EIF4E1B, MUSTN1, KLK12, SOX11, CDCP2, KLF15, CXorf49B, LHX9, SPP1, ZAN, SDR16C5, ASB11, ENDOU, TGFBR3, GCNT3, CDCA5, PSG9, CHRNA9, FCRLA, NOTCH4, SLC22A3, SQLE, RXRG, CIDEC, PLEK2, GOLGA8O, SPC25, STARD9, HOXC13, H4C15, NKAIN1, MYCT1, BMX, APCDD1, OTOG, OR10A6, RAET1L, MGLL, MUC17, FOSB, LCN15, ESRP1, CELF3, LCT, KLF2, MYOT, PRKAR2B, TCEAL6, HS6ST3, TMEM171, MCM10, GOLGA8K, LIPM, GHR, IQSEC3, TRIM15, CCDC85A, TMC3, TNMD, TUBA4B, NELL1, SLIT3, DHRS7C, APOA4, WFDC13, PTK6, HEPN1, DEFB124, ERBB2, SIK2, SYT9, BCAS1, SIX4, KRT6A, VIP, CRACD, SLC7A10, GOLGA8N, PELI2, GOLGA8T, ST8SIA3, TNNC1, SBK2, WIF1, IFNL3, NIPSNAP3B, SLC4A10, SAPCD2, GALNT5, HSH2D, KCNG1, MMP11, IRAK3, GPR42, CA9, POTEI, CSAG2, HPR, IGF2BP1, NCCRP1, ANLN, RGS4, ENPP5, IL19, CIB3, PIMREG, DGAT2, HHATL, SSX1, MATN2, H2BC14, KIF24, LTBP4, NKAPL, TRHDE, CSF3, CCT8L2, ARMC3, KRT81, CCDC141, SPX, TECTB, CACNA1S, TG, ANGPTL4, SLCO4A1, NPPB, CKAP2L, TH, TMEM178A, TMEM88, LRFN2, B4GALNT3, KCNIP2, ITM2A, PRG2, EEF1A2, GATA5, TARDBP, LRRC73, SGCG, FAM107A, C1QTNF7, IQCF1, WT1, ZNF716, CYP2A7, GIPC2, PREX2, MKI67, FAM187B, RAPGEF3, GMNC, HAPLN1, ECM2, PLK1, CLSPN, H4C4, KCNB1, INA, KLHL1, EPCAM, GLDN, HJURP, SYT1, UMODL1, DOC2B, NMB, ADIPOQ, MMP10, AKR1C8, A2ML1, DNAH11, SHISA3, TLCD1, KPLCE, CDC20B, GABRA5, SLC16A7, RSPH1, PGLYRP4, SMR3B, NXPH1, FOXM1, SMKR1, PVALB, TGFBR3L, TFF1, FNDC10, CHL1, FLG2, SPRY1, USHBP1, CLCA4, S100P, KL, LAIR2, RASD1, GLYAT, MCIDAS, UBE2S, KCNJ3, FAM153A, VWF, OGDHL, IL33, TMPRSS4, NBPF6, RET, GABRG2, TBC1D16, DOK7, E2F8, TCF21, CIMIP4, SERTM1, HOXA2, VAX1, CTHRC1, CDH23, CCDC196, ABCC12, GADL1, BRIP1, INSYN2A, ITPKA, IHO1, IGSF23, PROKR1, PPM1E, CKMT1B, BTNL9, DNASE1L3, GABRA2, CASQ2, OR56B2, HEPACAM, CLDN5, LIMS2, GYS2, FABP4, DMGDH, CCNB2, TMEFF2, SIX3, LIN28B, IGFL1, OR2I1, CNGA2, TBX10, MYH1, CACNG1, FABP6, CRISP1, CHGB, TMSB15A, SLC16A12, IGFBPL1, NWD2, MAPK8IP2, ENPP2, MMP19, PCSK1N, PRR11, LACRT, BOD1L2, RIBC2, SCN11A, KLHL40, KIF18B, GTF2A1L, HES2, RASGRP1, OPRPN, HSPB2, CEMIP, GSTM2, FRMPD3, CDCA2, ACTL8, CNTNAP3, CTRC, C11orf16, CST2, CLIC5, FOXA1, ABLIM3, PAK3, SIRPG, MISP, ANGPTL8, LTA, GPR6, CCR8, INS, KIF20A, CRIP1, CACNA1B, H2AC14, FOXP3, MMRN2, MKRN3, GPLD1, ENTPD8, IQGAP3, ANK2, RIMS2, IGSF9, APOBEC2, CDH20, TRPM1, UGT2B17, ZNF366, LYVE1, CADM3, OR2B6, ADM5, H3C2, ADGRG3, ALKAL2, CLDN6, KCNK16, TEX15, DRC11L, KLHL30, FXYD3, ADRB3, PDE3B, PEAR1, CD1A, CNIH2, RAX2, GPR26, PLA2G1B, HTR2C, B4GALNT2, BTNL3, PGLYRP1, NTN5, HOXA6, MAGEA1, SV2B, AGMO, CLPS, CD300LG, FAM135B, XAGE3, SOD3, CEACAM8, CAPN11, PLAGL1, SYT4, KRT8, ERCC6L, MYOM1, GFAP, FSIP1, TREH, TNFRSF18, GRIN2B, PCK1, SACK1D, TMEM132C, VGF, CST4, WASF3, CCNO, PZP, OC90, PGBD5, CES4A, B3GAT2, RBMS3, AP1M2, SLC6A16, DCDC2C, CA12, MYT1, OBP2A, AQP7, ANXA1, TACR1, CAV1, RIMS4, GINS4, TACR3, SPC24, GPR4, H3C8, MALRD1, ARHGAP6, IFNB1, SCN1A, RIPPLY3, MFAP4, FIBCD1, ESR2, PMAIP1, ARG1, CDC25A, RBFOX3, SACK1A, MYBL2, CLDN25, GOLGA8S, DPRX, TRDN, XAGE2, COL22A1, WFDC6, ASIP, CDSN, LYPD1, SRMS, WDR86, HCRTR1, FAM13A, PTX3, PRRT4, KISS1, GPR50, PAX9, FHL1, PITX1, RBP2, ZIC2, MAMDC2, AMY2A, SYNM, LRRTM2, BMP8A, PDE2A, C16orf82, AMZ1, GRIA2, KCTD8, PROK2, CST1, H2BC26, LTB, RIIAD1, POTEH, GINS2, AADACL2, SEZ6L, SNTN, CRNN, ADM2, KCNA2, TCEAL5, TEDC2, CYP26B1, SMCP, PKD1L3, MYL1, SLC1A6, DLGAP2, IRX6, DNAJC12, C11orf96, SAMD5, TROAP, TMEM220, EBF2, HTR1E, C7, PAPPA2, AQP1, H2BC12L, DEPDC1B, TMEM273, FUT7, TEX19, SAA4, TMEM252, PRR36, WNT8A, PRDM16, SEZ6, CNR1, GOLGA8G, MSLN, TYRP1, KLF4, AMER3, PDZD2, CIMIP1, IZUMO1, TBX2, CALHM1, ZIC1, CRP, KLF14, TIGD3, VIL1, OVCH2, MS4A8, MNX1, SLC22A24, RBPMS2, CPA6, MAP1LC3C, TMEM82, PAK5, NXPH4, TNFRSF6B, DCPH1, BIRC5, FGF17, TMEM100, LHFPL6, NMU, PLA2G10, PAX1, COXFA4L3, CNR2, EFNA3, SYN2, KIAA0408, TIMP4, HBA1, ADAMTS1, FAM180B, ADRB2, ABCA6, PLA2G4B, ITGA7, PLA2G2F, PDE1C, H3C7, CXCL11, SPEF1, CAPN9, ADORA2A, GABRA3, GFY, PRL, SLC5A4, ATP1A3, GP2, MYOC, FLT3, DCAF4L2, NCAN, LSMEM2, DLL1, MUC5AC, AURKB, GYPC, FN1, ORC1, GSTM5, NEURL1, ULBP1, CCDC39, AOX1, VGLL2, MYO15B, ILDR2, LHCGR, CRISP3, SHE, HOXC10, ESM1, GSTA3, PRR15, NGFR, KANK3, MYOCD, KRTAP13-4, CTAG1A, SMIM22, XKR4, CACHD1, CCDC178, PAX5, ROBO4, PPP1R3A, CHRDL1, CCR10, C4BPA, STRA8, KY, TTLL10, PBK, MMP28, FCRL4, ADAMTSL4, KCNE1, CLCA1, LCAT, IGF1, TMEM132A, MAT1A, TBX20, SHISA2, CYP7A1, KMO, ADAMTS19, ZBTB16, KIF1A, LAMP5, DOCK11, TMEM179, FZD4, STAB2, SCN7A, HBB, ARL14, STMND1, ANKDD1B, IL17REL, AGMAT, CFAP47, CDK1, FUT3, C10orf71, FAM25A, ADAMTS3, ATP4A, JPH2, KNL1, KIF2C, ANKRD66, LMNB1, XPNPEP2, CCDC87, CDCA8, KCNH2, GOLGA8M, TUBA3E, GP9, TINCR, CCL14, METRN, EHD2, MAL2, ATP1B2, H2BC11, PGA3, PTGIS, CYP4F12, LAMA2, B3GALT1, MRAP, AADACL3, NLRP7, SOX2, ADAMDEC1, MAFF, RMI2, DPT, CDH5, TBATA, TACC1, GYG2, LRTM2, ORM1, PKIB, GH1, CMA1, NCAPG, CGA, VWCE, IL21R, NAT2, CKM, UTS2B, C12orf56, COL25A1, SULT1C3, DNAAF6, ADGRL4, EBF3, ADAM33, SBK1, TCEAL7, CDH18, PLK4, FGD3, BMP2, PTTG1, ERP27, MUC5B, ABCA9, LHX5, FLT4, ASIC2, SLC2A3, UBAP1L, FABP1, PRC1, HYAL1, PLIN5, CDH2, XAGE1B, NAT16, TINAGL1, CKMT1A, GATA3, KCNC2, RXFP2, TMPRSS11B, GLDC, RRM2, NUSAP1, MMP1, HOXC11, MELK, CST6, POTEJ, NGB, ALX4, SLC10A6, ASPNAT, ID1, PLXNA4, ACSM2A, CPA1, PLA2G2D, ANKRD33, SERPINA11, CAV3, CRYAB, GRPR, BRINP2, EBF1, SYCE3, ZIC3, TSPAN19, S1PR1, SPMIP8, CNN1, MCM4, DMP1, PAFAH1B3, TTLL3, C4B, SFRP5, TRIM43, COL6A6, PPARG, ASF1B, CLDN9, LAD1, PPP1R14A, RNFT2, PYCR1, PENK, ACKR5, HSPB7, GRM8, OSTN, KCNJ10, PNPLA7, STIL, PLIN1, SPINK4, PAPOLB, POU4F1, CACNA1G, AKR1C2, FANCI, LRRC31, HP, ZNF367, SPANXB1, GABRA4, FCAMR, CXCL9, LRRN4CL, MYH7B, GABRE, GSN, PNLIPRP1, MUC7, CREB5, HMCN2, MMP13, H4C14, PCDH11Y, KRT18, PRAC2, SLC22A12, CRABP2, TNR, NXPE1, C20orf203, RAD51, SFTPC, TMSB4Y, NMUR1, KCNK1, ABCA12, NDRG2, CNKSR2, LEP, CIDEA, RUMY3, MEOX2, ABCD2, BHMT2, CST5, PRSS55, HCN2, UTS2, LDLRAD1, H2BC12, EFNA2, TCF15, CACNG6, PAX7, CT45A10, PCOLCE2, ADGRG7, PGLYRP2, CNTFR, NKX2-5, TMEM151A, BPIFB1, TRH, NKX2-2, CYP1A1, SSTR1, MYBL1, CD34, TERT, MATN3, LRG1, NPPA, ANKRD34B, PRR33, HTR4, LRFN5, KRT31, HBA2, LHFPL5, LILRB5, GPR141, CLDN19, DEFA1B, HIF3A, SCN3A, MEX3A, OSR1, EPO, NUAK2, KPNA7, PLPPR5, HOXD3, CCDC69, CFAP99, AGPAT2, HJV, CLGN, FOXH1, CD207, CORO2B, RCOR2, NHERF1, ELAVL2, ZG16B, DNAAF3, SLC36A2, SLC7A14, TLX1, GIPR, NR4A3, INMT, PKD1L2, MYL2, NCAPH, C13orf42, GOLGA6L4, KCNH4, NEURL2, PLIN2, RYR3, ABCC9, OVCH1, TNS1, ITIH5, PAQR4, NDST4, NUP210, PAGE5, KDM4E, LCNL1, DBNDD1, SYNGR4, SLC16A6, JPT1, PROC, MS4A18, C2CD4B, PTH1R, CHRNA2, CLPSL1, CXCL2, ADGRL3, USH1G, ABCA10, RAB19, RELN, EPAS1, AOC3, NOTUM, CLEC4C, COL11A1, ACAN, TRMT9B, POU2AF2, GRIP2, PER1, ASZ1, CST9L, LGSN, GALNT6, DEFA5, RSAD2, TRIP13, DRC7, CLDND2, SDS, CFAP144, VSTM2L, MEOX1, GOLGA8A, GLP2R, UGT2B4, FAM25C, CYP3A5, CLDN11, ADH6, MICU3, HPD, MS4A6E, DNAJB8, AFAP1L1, NKX6-1, ATOH8, PAEP, SMIM45, MYO7B, RBPJL, TUBA3D, HPN, PAX2, HRC, TSKS, DEFA3, CASP12, CD80, TMOD1, NAT1, CENPE, SYCN, UBE2T, DENND2A, CYP2D7, F2RL3, TNFSF4, TMEM158, RACGAP1, CPED1, FAM228A, CXCL10, MAP7D3, SMIM3, NTSR1, SHISAL2B, SMC1B, FBXO43, TCP11X2, CLEC5A, C8orf88, SGCA, BEX1, KISS1R, HSD17B13, MANEAL, A3GALT2, KLB, KCNH8, RIC3, FAM217A, ADH4, BLM, CDC6, SCARF1, NPAS4, TEKT1, NR4A1, SI, DKK4, HBEGF, SPRY2, TMEM37, KCNH1, IGSF10, C9, PROX1, APOBEC3B, GLYATL1, ANGPTL5, ASCL1, KIF15, EPB42, REG3A, CSRP3, RNASE13, ADGRG4, NKX2-3, FREM1, AASS, ALDH1A2, KCNAB1, SPRR2F, PRM2, BTN1A1, MOGAT1, KLHL33, TRPM3, RDH5, MYH11, MAGEC1, MAB21L1, CCL23, PLK5, DMRTC2, APOBEC4, FOXI3, RERGL, CIMIP5, UBD, IL33R, AGR2, ACTL6B, SAA1, HLF, PTPN5, CAPZA3, PYDC1, SYPL2, LRRC15, RLN2, AADAC, H1-7, BPIFA2, SLC35D3, CA4, ALLC, GLYCTK, MMP12, VPREB3, CACNG4, SEMA3G, REM1, TK1, DMRTA2, PAGE2, TMPRSS6, TBX15, KCNE4, CENPI, LIN28A, MYL3, CEBPD, DND1, ABCA8, SLC1A7, IGFN1, SLURP1, NLGN4Y, HAPLN2, MCAM, ADAMTS20, FNDC1, MAGEA3, RASIP1, UPK1A, OPRD1, NXNL1, CCL20, DMRT1, GPR146, COX7A1, EDDM3B, NRAP, ZBBX, CCBE1, TMEM215, FOXP2, ACSL1, MAS1L, APLP1, UNC13A, IGF2BP3, TRIM59, GREP1, ROS1, PRSS53, CYP17A1, VRTN, GJC1, CER1, CLEC3A, C19orf33, RAD21L1, TFR2, GPR139, OTC, SERPINA9, NPY1R, FBXO40, LBX1, GOLT1A, GPRIN1, DNAJC22, RGS6, ENTREP1, UHRF1, CSAG3, GRIA4, STAB1, TRIM72, PRR27, CXCR3, ADH1A, IFNL1, CPLX2, SOX17, DCT, NNAT, SCN5A, IYD, ASCL2, DENND3, LHX2, GFRAL, HOXA3, CD24, APOC2, TNIP3, OPN4, NAALAD2, G0S2, NEIL3, HBZ, HCAR2, RTBDN, AKAIN1, MND1, CRYBA2, ADHFE1, SCGB2A2, CAPSL, XRCC2, BCAS4, LYZL2, MUC3A, ZSCAN4, ASPHD1, LY6G5B, C3orf80, MAGEA6, C2CD4A, MAGEA11, AVPR1A, CETP, LGI4, MAP3K19, ART3, PRSS1, TMEM270, FABP9, H1-6, TACC3, FCN3, ANXA9, FSCN3, SLC39A6, H2AC11, HBM, PKHD1L1, SGO1, MLXIPL, PROKR2, NPBWR1, BMPR1B, ZNF536, KLK2, THRSP, AIRE, ADAMTS10, F3, COX7B2, H4C11, HAO1, GPR20, MAGEA4, CIMIP2B, F2RL2, P4HA3, FER1L6, MMRN1, ACTN3, GTSE1, GJA3, ITLN1, SLC6A11, HORMAD1, CCL17, KCNH6, NPNT, TESMIN, INAVA, C1orf185, EQTN, IFNG, CAV2, TWIST2, NR1D1, ITGA10, PGM5, NOVA2, RNF112, SCN4B, HMMR, PLA2G2A, AADACL4, CDC25C, SULT2A1, UBL4B, SORD, LIPE, TMC2, EGFL8, GPR17, RSPO3, SKA3, PYY, ZYG11A, CIT, GAGE13, AURKA, CCL11, SGCZ, HOXD4, PGA4, E2F7, H3C4, GBP5, CYP4Z1, CRHR2, SPATA31F1, NSG2, SLC12A8, CAMP, CKS2, CDKN1C, PAMR1, LHX6, SHISA9, GALR1, SKA1, ACSM5, CBLN2, KCNF1, UBQLN3, H2AC13, MUC13, ASPN, FGF8, ADAMTS14, RASL10B, CFAP141, ATAD2, COL17A1, KIF4A, HOXC12, ADAMTS5, AVPR2, NPW, PID1, ANGPTL1, FUT2, SPAAR, OR2A1, PTPRM, CD1B, SAA2, FMO2, LRCOL1, OAS2, H2AC4, LMOD1, C6, ALDH1A1, BRINP3, CTRB2, SLC24A2, ESR1, GARIN4, CXCL13, PFKFB1, PLPP4, DDIAS, H2AC8, PHLDB1, ZDHHC22, FGF5, ERG, LAMP3, HFM1, CFC1, CXorf49, RTKN2, CYGB, CTAG2, FOXO1, UGT1A6, PNPLA2, RAD54L, SYNPO2, IGFBP6, PPP1R1A, AKAP14, HS3ST4, CCNF, CDK5R2, FOXA3, CA1, SCUBE3, GNAI1, TRPA1, PMP2, DPY19L2, C1QTNF4, RBP7, ALDH1L1, ISG15, TNNC2, OR10A3, KCNMB1, COX6A2, CCL7, TNXB, C1orf105, EXO1, FOXJ1, NODAL, DLGAP5, GPD1, MYH3, ZFY, KLF9, LRRC14B, ADCYAP1R1, NPAP1, ADAMTS9, ROBO3, EDNRB, SMTNL2, ERVV-1, TPPP2, GNG4, AOC2, SOWAHA, BMP6, GPRC5A, CSTL1, HTR3A, SORBS1, SNTG2, SPAG6, SCN3B, TPO, PXDNL, FCRLB, CX3CL1, ZFP42, MAB21L4, RRAD, EN1, S100A7, C4A, PIERCE1, HSPA12B, OTX1, FAM89A, PAX3, BEND2, IGFL3, TCF24, ROBO2, AKR7A3, SCTR, S100B, E2F1, SERPINA6, CXCL3, EGFLAM, PLCH2, LVRN, C14orf180, LEF1, APOB, GOLGA8J, CDT1, BUB1, ADGRF4, ENTHD1, ESCO2, CREB3L1, PSG1, GAD1, HPDL, OPALIN, SOX3, CCNE2, PPBP, MAGEA2, CABP1, RUMY4, TTBK1, KIF26B, GPRASP1, TMEM255B, SLC8A2, LARP6, KREMEN2, UNC5A, KIFC1, ARNT2, ZSWIM2, HSD17B3, DMD, COL10A1, SACK1H, SPATA17, FBXL16, MUC2, SDC1, DCD, OR1E1, SGK2, HAS3, H3C10, KBTBD13, UNC93A, MYO3B, CSN1S1, CNRIP1, FADS2, HAND2, SLC44A4, SPATS1, LEPR, KIF26A, GCKR, SLC6A4, SERPINB4, KIAA0319, APCS, MAGEB2, MAOA, FEZF2, CCDC83, NLRP13, MYOZ2, DTX1, C5orf46, IBSP, LGALS9C, ANKRD22, GAL3ST2, DEGS2, TDRD10, PKDCC, RPS4Y1, TMEM190, TGFBR2, STXBP5L, HSD11B1, PRAME, SLCO1C1, REPS2, CILP2, ANKRD53, COMP, MAGEB1, ITIH3, DIPK2B, CHST6, AUNIP, PLAC9, PPDPFL, F10, ALAS2, NLRP1, CST9, PRB3, GPR84, CLMP, CHGA, SLITRK6, APOLD1, SOHLH1
